Paper: PMC11234716
Gene lists read by software from the paper's tables and supplementary files (Rummagene). Names were converted to human gene symbols, whatever the organism studied; row order is not kept.

Column: 12906_2024_4569_MOESM2_ESM.txt--E
Genes (34): ACE2 AGTR1 AKR1B1 AKT1 AR BAX BCL2 BIRC5 CDKN1B CDKN2AIP CHEK2 F2R GPT HIF1A IFNA13 IFNB1 ITGB5 JAK3 JUN LEPR MAPK9 MMP2 MMP9 NFKBIA PDGFA PLAT PLIN2 PPARG PRKCA RELA TIMP2 TNF VCAM1 VEGFA
